Paper: PMC9081140
Source: Rummagene, which extracts columns of genes from supplementary tables. Genes are given as human symbols even where the study used another organism, and not in the table's order.

Column: v1.xml-Table_2-Human_symbol
Genes (5): BCL11A, CLK4, LARS2, RC3H2, SRSF1
